Paper: PMC10314631
Gene lists read by software from the paper's tables and supplementary files (Rummagene). Names were converted to human gene symbols, whatever the organism studied; row order is not kept.

Column: 12864_2023_9451_MOESM1_ESM.xlsx-S7_Primer_sequences_for_qRT-PCR-S7_Primer_sequences_for_qRT-PCR
Caption: A total of 775 miRNAs and 26,229 mRNAs were identified, out of which **1**  Additional file 1: Table S1. Significantly differentially expressed miRNAs between black and white coated skin tissues of Jianbai Xiang pigs. Table S2. KEGG pathway related list of miRNA target genes and genes with significant differential expression enriched in melanogenes. Table S3. Physicochemical properties of TYR gene family members. Table S4. Fragment details for siRNA. Table S5. miRNA-221-3P and mRNAs primer sequences. Table S6. Different qRT-PCR reaction systems and reaction conditions for miRNA and mRNA. Table S7. Primer sequences for qRT-PCR. Table S8. Details of the xiang pig mRNA and miRAN sequencing data. Table S9. Alignment information to the reference genome
Genes (9): SLC24A5 PMEL TYRP1 SLC7A11 MLANA TYR SLC7A5 SLC45A2 DCT
